Paper: PMC8502137
Source: Rummagene, which extracts columns of genes from supplementary tables. Genes are given as human symbols even where the study used another organism, and not in the table's order.

Column: 10120_2021_1201_MOESM2_ESM.xlsx-Table_S6-Table_S6_Significantly_mutated_genes_of_ZJU-GC_cohort_identified_across_9_genome_sequencing_studies
Caption: Supplementary file2 (XLSX 304 KB)
Genes (32): LRP1B, FSTL5, SYNE1, ERBB3, CTNNA2, RHOA, SMAD4, MUC16, OPCML, ADAM21, LMTK3, FSIP2, TRHDE, ARID1A, FAT3, KCNJ5, ZNF208, TRPA1, PIEZO1, SPTA1, PLOD2, LRRK2, JMJD1C, FAT4, PIK3CA, CDH1, CSMD3, SLIT2, ARHGAP30, TP53, CDH2, PREX2

Column: 10120_2021_1201_MOESM2_ESM.xlsx-Table_S6-Unnamed_1
Caption: Supplementary file2 (XLSX 304 KB)
Genes (7): RHOA, CDH1, PIK3CA, SMAD4, ERBB3, TP53, ARID1A

Column: 10120_2021_1201_MOESM2_ESM.xlsx-Table_S6-Unnamed_2
Caption: Supplementary file2 (XLSX 304 KB)
Genes (6): PIK3CA, CSMD3, LRP1B, CDH1, ARID1A, TP53

Column: 10120_2021_1201_MOESM2_ESM.xlsx-Table_S6-Unnamed_3
Caption: Supplementary file2 (XLSX 304 KB)
Genes (7): FAT4, CSMD3, LRP1B, SPTA1, PIK3CA, TP53, ARID1A

Column: 10120_2021_1201_MOESM2_ESM.xlsx-Table_S6-Unnamed_4
Caption: Supplementary file2 (XLSX 304 KB)
Genes (7): PIK3CA, TP53, ARID1A, FAT4, CDH1, SMAD4, CDH2

Column: 10120_2021_1201_MOESM2_ESM.xlsx-Table_S6-Unnamed_5
Caption: Supplementary file2 (XLSX 304 KB)
Genes (6): TP53, PIK3CA, RHOA, SMAD4, ARID1A, CDH1

Column: 10120_2021_1201_MOESM2_ESM.xlsx-Table_S6-Unnamed_6
Caption: Supplementary file2 (XLSX 304 KB)
Genes (6): TP53, ARID1A, PIK3CA, SPTA1, RHOA, CDH1

Column: 10120_2021_1201_MOESM2_ESM.xlsx-Table_S6-Unnamed_7
Caption: Supplementary file2 (XLSX 304 KB)
Genes (5): ERBB3, PIK3CA, CDH1, TP53, ARID1A

Column: 10120_2021_1201_MOESM2_ESM.xlsx-Table_S7-Table_S7_Comparison_of_gene_mutation_frequencies_between_ZJU-GC_and_TCGA-GC
Caption: Supplementary file2 (XLSX 304 KB)
Genes (88): PREX2, TMEM63A, CNGA4, SMAD2, LARP4B, MACF1, IMPG2, KRAS, FSIP2, MUC6, CUL1, PIK3CA, VPS13A, HDAC4, BCORL1, TRHDE, PIEZO1, ERBB3, ADGRA2, ADAM21, ZBTB20, TENT5D, LMAN1, FAT4, JMJD1C, MEDAG, CHRD, LMTK3, ARID1A, PTPN23, CTNNA2, BCOR, PTPRC, EP300, TP53, CIC, CDH2, MYEOV, ABCA10, FSTL5, LRP1B, PTEN, MUC16, ARHGAP30, SPTA1, RNF43, ERBB2, TBL1XR1, CSMD3, BNC2, SLIT2, EYA4, OPCML, LRRK2, IRF2, TRPA1, MVK, PAX6, B2M, AGO4, SERPINB8, ZNF208, RHOA, HLA-B, NAA25, FBXW7, NF1, ALPK2, CTCF, CDH1, APC, IL2RG, IGF2BP3, IWS1, FRMD4A, SOHLH2, KIF13A, CPD, RNF111, PLOD2, FAT3, PLB1, KCNJ5, RBM28, SYNE1, SMAD4, CTNNB1, RASA1

Column: 10120_2021_1201_MOESM2_ESM.xlsx-Table_S8-Table_S8_Gene_mutation_frequencies_across_histopathological_subtypes_in_ZJU-GC_cohort
Caption: Supplementary file2 (XLSX 304 KB)
Genes (8): CDH1, MUC16, SPTA1, TP53, PREX2, LRP1B, ERBB3, FAT4

Column: 10120_2021_1201_MOESM2_ESM.xlsx-Table_S8-Unnamed_6
Caption: Supplementary file2 (XLSX 304 KB)
Genes (8): PIEZO1, CDH1, TP53, SYNE1, PREX2, FAT4, CSMD3, LRP1B

Column: 10120_2021_1201_MOESM2_ESM.xlsx-Table_S8-Unnamed_12
Caption: Supplementary file2 (XLSX 304 KB)
Genes (8): ERBB3, TP53, SPTA1, SYNE1, PREX2, ARID1A, CDH1, FAT3

Column: 10120_2021_1201_MOESM2_ESM.xlsx-Table_S9-Unnamed_1
Caption: Supplementary file2 (XLSX 304 KB)
Genes (15): TSC2, NF1, ALK, ERBB2, FGFR2, MET, MDM2, BRCA2, KRAS, KDM6A, FGFR3, U2AF1, CDKN2A, EGFR, PIK3CA

Column: 10120_2021_1201_MOESM2_ESM.xlsx-Table_S9-Unnamed_4
Caption: Supplementary file2 (XLSX 304 KB)
Genes (9): MAP2K1, CDK12, CDK4, MAP2K2, EGFR, BRCA1, PIK3CA, ERBB2, RET

Column: 10120_2021_1201_MOESM2_ESM.xlsx-Table_S9-Unnamed_7
Caption: Supplementary file2 (XLSX 304 KB)
Genes (5): TSC2, ALK, ESR1, ATM, FGFR1

Column: 10120_2021_1201_MOESM2_ESM.xlsx-Table_S16-Table_S16_Landscape_of_predicted_neoantigens_and_somatic_mutations_in_ZJU-GC
Caption: Supplementary file2 (XLSX 304 KB)
Genes (61): UNC80, FAT4, PKHD1L1, CACNB2, PKDREJ, DNAH5, NLRC3, MUC16, NIBAN3, NR4A3, ABCC5, PTPRS, APOB, ESX1, DNAH14, CHTF18, FSIP2, CNTNAP5, PCDHA6, PAPPA, KIRREL1, PHKB, PCDHB2, MYH6, PNPLA6, SCN5A, PREX2, CACNA1E, MYH7B, EPHA5, ZFP42, GRIA4, GAL3ST3, TTN, RYR2, FAT3, RIMBP2, RASAL3, NAV2, HYDIN, ID1, ADCY8, TRPM6, PABPC5, PLEC, TP53, RBFOX1, KIF26A, PXDN, CSMD3, OR4A16, SACS, SALL3, ZFHX4, SCN9A, DNAH1, SYNE1, UTRN, MUC4, LRP1B, OR5H14

Column: 10120_2021_1201_MOESM2_ESM.xlsx-Table_S16-Unnamed_2
Caption: Supplementary file2 (XLSX 304 KB)
Genes (60): SYNE1, CNTNAP5, DNAH1, FAT3, CHTF18, MYH6, APOB, FAT4, HYDIN, ABCC5, ZFHX4, SCN9A, NLRC3, PHKB, UTRN, EPHA5, OR4A16, PREX2, GAL3ST3, KIRREL1, MUC16, ADCY8, RASAL3, PKHD1L1, NIBAN3, PXDN, NAV2, CSMD3, OR5H14, PLEC, RYR2, PABPC5, RBFOX1, KIF26A, PCDHB2, PNPLA6, FSIP2, NR4A3, ESX1, LRP1B, PAPPA, ZFP42, MYH7B, CACNB2, MUC4, PTPRS, SCN5A, SALL3, SACS, UNC80, RIMBP2, PCDHA6, DNAH14, TTN, TRPM6, CACNA1E, DNAH5, GRIA4, PKDREJ, TP53

Column: 10120_2021_1201_MOESM2_ESM.xlsx-Table_S20-Table_S20_Comparison_of_genomic_alterations_among_four_ZJU-GC_subtypes
Caption: Supplementary file2 (XLSX 304 KB)
Genes (12): SYNE1, CSMD3, PIEZO1, MUC16, ARID1A, HMCN1, FAT4, CSMD1, TP53, FAT3, LRP1B, SPTA1
